Source: Rummagene, which extracts columns of genes from supplementary tables. Genes are given as human symbols even where the study used another organism, and not in the table's order.

Genes (29): ALPI, ANPEP, CCK, CD36, CHGA, DPEP1, FABP1, FABP2, FABP5, FFAR1, FFAR4, GAPDH, GAST, GCG, GHRL, GIP, LCT, LGR5, LYZ, MGAM, MLN, MUC2, PYY, SI, SLC15A1, SLC2A2, SLC2A5, SLC5A1, SST
Column: jast-68-1-236.nxml-Table_1-Gene

Paper: PMC12902515
